Source: Rummagene, which extracts columns of genes from supplementary tables. Genes are given as human symbols even where the study used another organism, and not in the table's order.

Genes (16): MAPK1, ACTB, CBL, PXN, FBXW11, CNOT7, RASA1, CREBBP, SMAD7, IGF1R, IQGAP1, CDK6, TGFBR2, JUND, SMAD3, FOXO3
Column: srep21084.nxml--Target_genes
Caption: network, followed by SMAD3 (degree = 12) and CBL (degree = 9) (Fig. 3, **Table 4**)  The target genes with degrees not less than five in the protein-protein interaction networkMAPK1SMAD3CBLPXNIQGAP1FOXO3CREBBPSMAD7JUNDRASA1IGF1RCNOT7FBXW11ACTBTGFBR2CDK6

Paper: PMC4754688
